Paper: PMC11168890
Gene lists read by software from the paper's tables and supplementary files (Rummagene). Names were converted to human gene symbols, whatever the organism studied; row order is not kept.

Column: v319.xml-Table_1-Gene
Genes (8): ADHFE1, SAP130, SOCS6, PSMG1, WASF3, NTPCR, TBC1D5, DCUN1D2
